Gene lists read by software from the paper's tables and supplementary files (Rummagene). Names were converted to human gene symbols, whatever the organism studied; row order is not kept.

Genes (7): CCN2, CDC25A, CDK1, CHEK1, GADD45G, MCM2, MCM7
Column: main.nxml-Table_1-Gene_Name

Paper: PMC12689198
